Paper: PMC12282203
Source: Rummagene, which extracts columns of genes from supplementary tables. Genes are given as human symbols even where the study used another organism, and not in the table's order.

Column: main.nxml-Table_2-Gene
Genes (10): MRPL9 MRPL43 HMGCL GOT2 IDH3B IMP3 ISCU GAPDH MRPL46 NDUFA9
